Paper: PMC4227704
Gene lists read by software from the paper's tables and supplementary files (Rummagene). Names were converted to human gene symbols, whatever the organism studied; row order is not kept.

Column: pone.0112148.s009.xls-Hoja1-Supplementary_Table_S3_Significantly_PIMi-deregulated_genes_in_PTCL_cell_lines
Caption: in each PTCL cell line treated with the pan-PIMi can be found in the **Tables S3**  Significantly PIMi-deregulated genes in PTCL cell lines. Differentially expressed genes in each cell line upon pan-PIMi treatment (10 µM) were identified using STEM program, which compared the expression profile in pan-PIMi-treated cells with DMSO-treated cells at each time point (0, 2, 4, 6, 10 and 24 h). Almost 400 genes were found significantly deregulated (FDR<0.05) upon pan-PIMi treatment. Expression values (log2 ratio) were normalized with the time point 0 h.(XLS)  Click here for additional data file
Genes (355): AAMDC ABCD3 ABR ACOT7 ACSS2 ADAP2 ADARB1 AGAP3 AGGF1 AIDA ALDH1B1 ALYREF AMD1 AMDHD1 ANG ANKRD11 ANKRD12 AP3D1 APPL1 ARFGAP1 ARID1A ARL4C ASCC3 ASL ATF1 ATG16L2 ATG5 ATP2C1 ATRX BBC3 BCLAF1 BEX3 BOD1L1 BTN2A1 BUD23 C1orf162 C2orf68 CAP1 CASP6 CCDC146 CCDC25 CCDC30 CCDC47 CCDC9B CCNE2 CCNK CD46 CDC73 CDK2 CDK2AP1 CDKL3 CEACAM19 CEP43 CHPT1 CKAP5 CLIP1 CLTC CNIH1 COQ8A CRACDL CRAMP1 CRCP CREB3L4 CRELD1 CSKMT CTBS CTSZ DARS2 DCAF13 DDX3X DENR DGCR8 DHCR7 DIDO1 DIMT1 DLST DNAI4 DNAJA1 DOCK9 DONSON DYNLT2B EIF2S2 EIF4E ELMOD2 ELOA EMG1 EXOSC3 EXPH5 FAM120A FBH1 FCGBP FERRY3 FHL2 FICD FLNA FLVCR1 GAB2 GABPB1 GABRE GART GDPD1 GGNBP2 GMNN GNB1L GOLGA4 GOLGA8A GOLGA8B GPD1L GPT2 GSR GTF2IRD2 GTF2IRD2B H2AC6 H3C10 H3C7 H4C5 HBP1 HEATR3 HELLS HEXIM1 HIBCH HK2 HMGCS1 HNRNPA0 HNRNPDL HNRNPUL2 HPDL HPF1 HS2ST1 HSPA8 HSPB1 HYAL3 HYPK IDNK IFT20 ILF3 INSIG1 IQCE IRF7 ITCH KCNE2 KDM2B KIF1C KIF3A KIF3B KRABD5 KRAS LARP4 LCAT LIG1 LIMK1 LMBR1 LMNB2 LRP8 LRRC14 LTK LYRM7 LYST MAML2 MAMLD1 MAN1A1 MAP1LC3B MAP6D1 ME2 METAP1 MOB1A MRPL3 MTR MYO5C N4BP2 N4BP2L2 NCBP1 NCOA3 NCOA5 NEK4 NFE2L3 NFX1 NMD3 NMNAT1 NOC3L NOLC1 NR2C1 NRN1L NSUN2 NUDCD1 NUP107 NUP160 NUP43 NUTF2 ODAD4 ODF2L OIP5 OR7E24 OTUD4 OXNAD1 PABPC1L PAICS PAQR6 PCBP1 PCCB PCNT PDE12 PDS5B PER2 PERP PEX39 PGM1 PGRMC1 PHF8 PHYKPL PIGN PIGW PIK3CB PLD1 PML PMPCA PNO1 POLR3B POM121 PPARGC1B PPIAL4A PPIAL4C PPIAL4E PPIAL4G PPP1CC PPP4R2 PRKCI PRPF8 PRR14L PSCA PSEN2 PSMD12 PUM3 RAB8B RAD18 RAD54B RAE1 RALB RANBP2 RAP2B RBM27 REPS2 RFC3 RGPD3 RGPD4 RGPD5 RGPD6 RGPD8 RGS16 RMDN3 RNF138 RNF141 RPL22 RPL31 RPS14 RPS15A RRM2 RRM2B RRP15 SAR1B SAT1 SAXO6 SCFD2 SCRN1 SEC22C SEC23IP SEH1L SERF2 SETD2 SFR1 SIPA1L3 SKI SLC12A4 SLC14A1 SLC1A4 SLC25A36 SLC38A10 SLC39A10 SLC41A1 SLC6A13 SLC7A6OS SLX4IP SMPD3 SMYD2 SNRNP40 SNUPN SOAT1 SPC25 SPNS2 SPSB3 SPTSSA SRSF1 SRSF10 SRSF6 SRSF7 SRSF8 SSUH2 STAT1 STK17A SUPT16H TASP1 TBX19 TCEA1 TCF3 TECPR1 THOC1 THSD1 TIFA TINCR TMPO TNFRSF10B TOP1 TOP1MT TRIB1 TRIM11 TRIP12 TRMT6 TRNAU1AP TSGA10 TTF2 TUBA1A TUBA4B TWSG1 UBE2N UBE2NL UBE2T UBQLN1 UBR5 UBTF UTP11 UVRAG VRK1 VRK2 VWCE WASF2 WDHD1 WDR55 WDR97 WHAMM WIPI2 ZBTB7A ZC3H12C ZFTRAF1 ZKSCAN1 ZMYND12 ZNF146 ZNF613 ZNF688 ZNF783 ZNF845 ZNF862 ZNG1A ZNG1B ZNG1E ZNG1F
